Gene lists read by software from the paper's tables and supplementary files (Rummagene). Names were converted to human gene symbols, whatever the organism studied; row order is not kept.

Genes (164): ACE2, ADAMTS13, ADM, AGRP, AMBP, ANG, ANGPT1, ANGPTL3, AOC3, APOM, BOC, C1QTNF1, C2, CA1, CA3, CA4, CA5A, CCL14, CCL17, CCL18, CCL3, CCL5, CD4, CD40LG, CD46, CD59, CD84, CDH1, CEACAM8, CES1, CFHR5, CHL1, CNDP1, COL18A1, COMP, CR2, CRTAC1, CST3, CTRC, CTSL, CXCL1, DCN, DECR1, DEFA1, DKK1, DPP4, EFEMP1, ENG, F11, F7, FABP2, FAP, FCGR2A, FCGR3B, FCN2, FETUB, GAS6, GLO1, GNLY, GP1BA, HAO1, HAVCR1, HMOX1, ICAM1, ICAM3, IDUA, IGFBP3, IGFBP6, IKBKG, IL16, IL17D, IL18, IL27, IL36R, IL4R, IL6, IL7R, ITGAM, ITGB1BP2, KIT, KITLG, LCN2, LEP, LILRB1, LILRB2, LILRB5, LPL, LTBP2, LYVE1, MARCO, MBL2, MEGF9, MERTK, MET, MFAP5, MMP12, MMP7, NCAM1, NID1, NOTCH1, NPPB, NRP1, OSMR, PAM, PAPPA, PARP1, PCOLCE, PDCD1LG2, PGF, PIGR, PLA2G7, PLTP, PLXNB2, PRCP, PRELP, PROC, PRSS2, PRSS27, PRSS8, PTPRS, PTX3, QPCT, REG1A, REG3A, REN, SAA4, SELL, SELPLG, SERPINA12, SERPINA5, SERPINA7, SLAMF7, SOD1, SOD2, SORT1, SPARCL1, SPON2, SRC, ST6GAL1, STK4, TCN2, TEK, TF, TGFBI, TGFBR3, TGM2, THBS2, THBS4, THPO, TIE1, TIMD4, TIMP1, TNC, TNFRSF10A, TNFRSF10B, TNFRSF11A, TNFRSF13B, TNXB, UMOD, VASN, VCAM1, VEGFD, VSIG2, XCL1
Column: 41366_2022_1194_MOESM3_ESM.docx-0-Protein_name
Caption: Supplementary Figure 2

Genes (28): ANG, C1QTNF1, C2, CCL3, CES1, CFHR5, COL18A1, CST3, HAVCR1, ICAM1, IL6, KITLG, LILRB1, LPL, MMP12, MMP7, NID1, PRCP, PRSS8, QPCT, REG1A, SERPINA5, ST6GAL1, TCN2, TIE1, TIMP1, TNFRSF10A, TNFRSF10B
Column: 41366_2022_Article_1194.nxml--Protein_name
Caption: of age, sex, bariatric surgery and time to follow-up time among cases revealed that 3**2**  Protein biomarkers associated with incident HF using logistic regression models adjusted for the matching variables (age, gender, bariatric surgery and duration of incident HF) and assessment of the interaction with bariatric surgeryOR (CI 95 %)TNFRSF10AST6GAL1PRCPMMP12TIMP1LPLCCL3QPCTANGC1QTNF1SERPINA5GAL-9KIM1COL18A1TRAIL-R2IL-1RAICAM1MMP7IL6FGF-21CES1SCFPRSS8CST3LILRB1REG1ANID1C2CFHR5IGLC2TCN2TIE1

Genes (158): ACE2, ADAMTS13, ADM, AGRP, AMBP, ANG, ANGPT1, ANGPTL3, AOC3, APOM, BOC, C1QTNF1, C2, CA1, CA3, CA4, CA5A, CCL14, CCL17, CCL18, CCL3, CCL5, CD4, CD40LG, CD46, CD59, CD84, CDH1, CEACAM8, CES1, CFHR5, CHL1, CNDP1, COL18A1, COMP, CR2, CRTAC1, CST3, CTRC, CTSL, CXCL1, DCN, DECR1, DKK1, DPP4, EFEMP1, ENG, F11, F7, FABP2, FAP, FCGR2A, FCGR3B, FCN2, FETUB, GAS6, GLO1, GNLY, GP1BA, HAO1, HAVCR1, HMOX1, ICAM1, ICAM3, IDUA, IGFBP3, IGFBP6, IKBKG, IL16, IL17D, IL18, IL27, IL36R, IL4R, IL6, IL7R, ITGAM, ITGB1BP2, KIT, KITLG, LCN2, LEP, LILRB1, LILRB2, LILRB5, LPL, LYVE1, MARCO, MBL2, MEGF9, MERTK, MET, MFAP5, MMP12, MMP7, NCAM1, NID1, NOTCH1, NRP1, OSMR, PAM, PAPPA, PARP1, PCOLCE, PDCD1LG2, PGF, PLA2G7, PLTP, PLXNB2, PRCP, PRELP, PROC, PRSS2, PRSS27, PRSS8, PTPRS, PTX3, QPCT, REG1A, REN, SAA4, SELL, SELPLG, SERPINA12, SERPINA5, SERPINA7, SLAMF7, SOD2, SORT1, SPARCL1, SPON2, SRC, ST6GAL1, STK4, TCN2, TEK, TF, TGFBI, TGFBR3, TGM2, THBS2, THBS4, THPO, TIE1, TIMD4, TIMP1, TNC, TNFRSF10A, TNFRSF10B, TNFRSF11A, TNFRSF13B, TNXB, UMOD, VASN, VCAM1, VEGFD, VSIG2, XCL1
Column: 41366_2022_1194_MOESM4_ESM.docx-0-Protein_name
Caption: panels of all proteins (proteins studied and excluded) are described in the Supplementary Table **1**  Supplmentary Table 1

Paper: PMC9678794
